Paper: PMC6643108
Gene lists read by software from the paper's tables and supplementary files (Rummagene). Names were converted to human gene symbols, whatever the organism studied; row order is not kept.

Column: ijmsv16p0800.nxml--Symbol
Caption: Identification of differentially expressed genes. Cervical cancer-associated gene expression dataset GSE7803 included **1**  Detailed information on the top 10 differentially expressed genes in the analysis result, including gene symbol, gene name, average expression value, expression fold change, and statistics, such as t value and P valueCDKN2AUPK1AENDOUIL1R2ECT2DSG1MCM2KRT1RFC4MBD4
Genes (10): RFC4, ENDOU, UPK1A, MCM2, KRT1, CDKN2A, DSG1, MBD4, IL1R2, ECT2
